Paper: PMC12261471
Gene lists read by software from the paper's tables and supplementary files (Rummagene). Names were converted to human gene symbols, whatever the organism studied; row order is not kept.

Column: btaf183_supplementary_data.pdf-1-Gene
Genes (5): MAP2K1 CACNA1C CYP1A1 HTR6 GABRA1
